Source: Rummagene, which extracts columns of genes from supplementary tables. Genes are given as human symbols even where the study used another organism, and not in the table's order.

Genes (15): GATA1, GATA2, GATA3, GLIS2, IKZF1, KAT6A, RUNX1T1, ZBTB16, ZBTB46, ZEB1, ZEB2, ZNF224, ZNF300, ZNF384, ZNF521
Column: ADVS-12-2412225.nxml-Table_2-Zinc_finger_protein

Paper: PMC11884550
